Paper: PMC11120330
Source: Rummagene, which extracts columns of genes from supplementary tables. Genes are given as human symbols even where the study used another organism, and not in the table's order.

Column: cells-13-00871.nxml-Table_1-Gene_Name
Genes (7): RDH12, RDH8, ABCA4, RLBP1, RPE65, RDH5, LRAT
